Paper: PMC10968238
Source: Rummagene, which extracts columns of genes from supplementary tables. Genes are given as human symbols even where the study used another organism, and not in the table's order.

Column: biomedicines-12-00541.nxml-Table_2-Genes_Regulate_Ferroptosis
Genes (10): ACSL4 ALOX15 CYP2B6 FASN GPX4 HMGCR HMOX1 LPCAT3 MS4A15 SCD
